Paper: PMC10276504
Gene lists read by software from the paper's tables and supplementary files (Rummagene). Names were converted to human gene symbols, whatever the organism studied; row order is not kept.

Column: 13068_2023_2352_MOESM3_ESM.xlsx-CO2_fixation-Unnamed_2
Caption: recovery treatment, a comparative transcriptomics analysis was performed, using samples from 4 time points (**3**)  Additional file 3: Data S2 RNA-Seq data for the DEG pathway analysis
Genes (8): MDH2, RPIA, PLK3, PEPC, MMP12, RPE, GAPDH, FBXO3
